Gene lists read by software from the paper's tables and supplementary files (Rummagene). Names were converted to human gene symbols, whatever the organism studied; row order is not kept.

Genes (30): APOA1, OIT3, PON1, GGT1, PIGR, ERVMER34-1, VNN1, APOL1, FGL1, ITIH3, ACTB, ITLN1, ACTN1, AMBP, ITIH4, SCN2A, APOA5, DPP4, VWF, SLC25A6, KLKB1, STOM, TFRC, THRB, CYP21A2, LPA, CRP, F13A1, JCHAIN, TLN1
Column: mmc4.pdf-20-Unnamed_5
Caption: Multimedia component 4

Genes (5): PIGR, OIT3, FGL1, VWF, CRP
Column: mmc4.pdf-22-0
Caption: Multimedia component 4

Genes (9): CRP, FTL, FGA, PIGR, FGB, FGG, VWF, FGL1, OIT3
Column: mmc4.pdf-28-FGG
Caption: Multimedia component 4

Genes (19): FERMT3, APOC3, ERVMER34-1, OLFM4, HBD, MASP2, KNG1, ACTB, HBB, SCN2A, OIT3, FCN1, CRP, GP1BA, GNAI2, VNN1, APOA4, PIGR, PARVB
Column: mmc4.pdf-30-Unnamed_6
Caption: Multimedia component 4

Paper: PMC10292605
